Paper: PMC9670285
Source: Rummagene, which extracts columns of genes from supplementary tables. Genes are given as human symbols even where the study used another organism, and not in the table's order.

Column: ao2c05244_si_002.xlsx-Table_S1-Unnamed_2
Caption: ao2c05244_si_002.xlsx
Genes (970): PTPRJ, SHBG, COMP, SLC16A1, SLC22A16, NT5E, HLA-DRB1, APOH, NPEPPS, RARRES2, KEL, PRKAR1A, TM9SF2, ATP7A, TMC8, C8G, INF2, M6PR, FABP4, NRAS, FBLN5, PKP1, ANXA3, LHFPL2, BCAM, PRDX2, PRG4, LTA4H, PSMA3, H4C1, EFEMP2, P4HB, PF4, AFM, SPTA1, C1QB, CLU, YWHAQ, CTNND1, SLC2A3, SELL, SIT1, GNB4, CORO1B, ARL6IP5, GNB1, SERPINA4, C7, ATP1B3, ECM1, COLEC11, SEPTIN2, SLAMF6, ANK1, ICAM1, ARPC5, PDCD10, ITGA4, VPS4A, SLC2A1, NDRG1, CFHR4, ARG1, ALPL, ACAN, PFN1, TAOK3, CIB1, CD151, ITGA1, MARK2, PDCD6IP, C1RL, BCAP31, SLC22A4, KPRP, HBA1, CLEC1B, CCM2, PODXL, CD55, SPTB, GPX1, ITLN1, BROX, SRGN, APOF, SYTL4, EFEMP1, KRT1, NPM1, PTTG1IP, STK25, TPI1, GSTO1, LDHB, F7, CCT7, ATG9A, RAP2A, LY6G6F, SLC14A1, C4B, ITGAV, GAPDH, ALAD, RAB13, PROZ, CAPG, DBH, DPP4, FGA, AP2M1, SLC9A1, SRGAP2, CEACAM1, RAP1A, COTL1, CXCR4, ATP6V1A, PCYOX1, RNH1, ANTXR2, EHD1, PGRMC1, ARHGAP45, PECAM1, DNASE1L1, CAPZA2, CD99, RAB18, LST1, YWHAZ, RALA, IGFALS, SDCBP, ERN1, MMP16, MINK1, CFL1, CAND1, SERPINB12, CCT3, KRIT1, FGG, VNN1, PPP1CB, CDH1, HLA-DRB3, RHAG, BST2, PRDX1, RAB8A, VAMP8, FCGRT, JCHAIN, GOLGA7, ICAM3, PLP2, PI4KA, FGR, GLIPR2, MINDY1, SLC29A1, PRDX6, AOC3, BTD, PIGR, TSPAN9, RASGRP2, LBP, LCK, TYMP, PZP, PLSCR4, CETP, IGSF8, DAAM1, RGS14, GLOD4, CD34, FSCN1, JAK1, BAX, GGH, CDC42, YWHAH, HSP90AA1, SELP, ERBIN, RIPOR2, GPX4, CD3E, CD19, GP1BB, PAG1, CRISP3, TKT, FDPS, THY1, PPP1CC, CAB39, WARS1, ORM1, ANXA2, ZAP70, SERPINA1, TPM4, EPB41, GCA, A1BG, MARCKS, HLA-DPB1, F2, LYVE1, MYO1F, DOK3, RAB27A, PTPRCAP, FABP5, FCGR2B, GGT1, JAM3, EEF1G, GNAS, DENND2D, SLCO2A1, PIP4K2A, SEPTIN7, C1R, TUBA4A, LCAT, PTPRB, ADD1, CD53, ATP6V0A1, GDI1, LASP1, STOM, CCT2, YWHAG, BASP1, CNNM3, RHOA, LRP1B, ITGAX, ATP2B1, LRRC25, SLC4A1, TTN, APMAP, CFHR2, F2RL3, RASA3, GM2A, CYB5R3, LAMP1, S100A11, IQGAP1, PCBP1, CD48, VCAN, ARPC2, PNP, FCGR2A, YES1, CCT5, ITIH2, BSG, SYNGR2, CD2, TUBB1, TSN, CNDP1, CD63, CFI, SLC43A1, MYCT1, F9, F5, CA1, EMB, TM4SF1, TGM3, SLC44A2, F11R, PIP, CD81, KNG1, CD82, RPL14, G6PD, GIMAP8, GPX3, RHOG, FBXL20, FAM151A, C1QA, MARCKSL1, EHD2, HGFAC, EHD3, DSP, TF, BLMH, VAMP5, PLXNA4, CD59, CPN1, STXBP3, BCHE, CCR1, SORL1, CD3G, DSC1, KRAS, DOCK9, EPB41L2, CD38, ENTPD1, SLC16A3, SFTPB, MYO1C, HLA-DQB1, ECSCR, C9, FKBP1A, SERPINA3, SMIM1, ZC3HAV1, ATP2B4, IFITM3, SLC2A4, PARVB, RAB14, SCAMP2, APOC2, TXNIP, VCL, CD44, RAP2B, AHCY, ABCC1, CEMIP2, F13A1, CRTAC1, EEF2, ANXA6, NCKAP1, LSR, NR2E3, AGT, SELENBP1, CD58, TGM2, ORM2, ATP5F1A, PRKACB, ABI1, BGN, YKT6, CD36, NSF, RAP1B, KLKB1, DNAJA1, C6, GP9, ANXA7, RDH11, CD9, IGFBP1, HRG, TBXAS1, VCP, TSPAN33, P2RX1, THBS1, ARHGAP18, COL18A1, ABCG2, CFB, SERPINF1, ADIPOQ, MASP1, SLC7A5, SHANK3, ITGA5, CORO1A, EFNB1, EPB42, NOTCH1, ALOX12, RAC2, CPNE2, SLC6A4, YWHAB, NHERF1, MTSS1, PGAM1, LBX2, ABCB6, HSPD1, PON3, APOE, TMEM63B, MAN1A1, CANX, RNASE4, EMP3, CA2, FCN3, HLA-C, SERPINB9, CR1, SNAP23, CBR1, RAB35, C8A, APOA4, PDIA3, NECTIN1, CLEC3B, SRPX, TTYH3, PCOLCE, PLTP, SFT2D2, STX16, STX11, COLEC10, DNAJA2, CMPK1, APOL1, DNAJC5, AHNAK, RFTN1, DPYSL2, VASP, C1QC, DNAJC7, HSPB1, SLC44A1, SPN, GPM6A, SSC4D, LRP10, GNAI3, ACTR3, AMBP, RAB11B, RAB1B, BPIFB1, CD93, CD84, STX6, ITIH4, ZYX, PSME1, ITGAL, PLG, CD37, MYADM, PEAR1, RAB10, PTPRA, IQGAP2, BLVRB, CD109, GSR, ATP2A3, BNC2, SLC30A1, STX12, NOS3, TMEM63A, SMIM5, PI4K2A, F11, ATRN, PPBP, MDH1, STX4, FBLN1, RRAS, TAGLN2, APOM, CP, APOB, BAIAP2, GDI2, IGFBP3, LDHA, ENPP4, MSN, TNFAIP2, DEF6, FGB, PRKCB, FBLN2, LDLR, AP2A1, CEMIP, LYN, PLEKHO2, ITGA6, TMBIM1, DIP2B, VASN, ANXA5, RPL18, PTPN6, FCN1, PYGB, MYO1D, JUP, PLA2G7, ARHGDIB, ENG, PPIB, VTN, GPRC5B, NAPG, DOCK11, TSPAN4, TFG, SLC6A6, THBD, MYO1G, RASIP1, PFKL, STEAP3, CD14, LTF, FLOT1, PDCD6, RPS3, CHMP4B, FCER1G, TWF2, TGFB1I1, PPP1CA, VWF, LYZ, GP1BA, ARL15, MPP1, HLA-DPA1, RALB, CPN2, TNFAIP8, CD5, HSPA8, CLIC5, ERMAP, LIMS1, CRIP2, HSPA4, DCN, RAB27B, RAN, VAT1, XPNPEP2, NCSTN, SYPL1, SPP2, APCS, RHOF, SERPING1, FCGBP, MBL2, S100A7, WDR1, CRP, CFHR1, OAF, CYFIP2, ATP6V0A2, SLC16A7, LAMP2, HPR, ACTN4, HBD, FLNA, PGK1, EPB41L3, CAMP, TIMD4, CORO1C, CLIC2, RSU1, ABI3BP, HRNR, TMEM9B, SLC1A5, ARF6, CD4, PPP2R1A, ARHGDIA, CYRIB, CFP, ITGB2, RASAL3, RAB5A, C4A, C1S, PAFAH1B2, CD226, IL16, NIBAN2, CPPED1, CCT8, GC, FHL1, RAB21, APOC1, SCLT1, NHERF2, EZR, INSR, TRPC6, DOCK10, CD8A, GIMAP4, LNPEP, HSPA5, DNAJB4, BTK, STIP1, ATP1A1, CAVIN2, IGF2R, C2, RRAS2, CXCR2, F10, PSMA5, PSMA2, RBP4, B2M, CYBB, EFR3A, ANPEP, POSTN, ARF4, ANG, SNX3, HCK, CD247, AQP1, ACTR2, TNXB, SVIP, TMX1, CR2, ENO1, OSTF1, NCKAP1L, APOA1, MINPP1, HTRA1, S100A4, PROC, APOD, LRRC57, ESYT1, CNP, GSTP1, TSPAN14, SRC, EVI2B, ECE1, TSPAN15, RDX, ACE, BST1, GRK6, CAPZB, SERINC3, HLA-B, CAPN1, RAB7A, DYSF, VAMP3, CD5L, TK2, CAPN2, INPP5A, RTN4, TSG101, SEPTIN9, RAB5B, GNAQ, RP2, UGP2, SERPINA10, SLC38A5, CDC50A, ESM1, SPPL2A, SERPINA5, ANXA11, RPS16, CSTA, RAB1A, CDC5L, SLC3A2, CHMP1B, VNN2, FMNL1, PLCB4, SERPINA6, SAA4, SERPIND1, TTR, HBM, CD79B, TXN, UBE2L3, SELENOP, LTB4R, UBA1, LMAN2, GRB2, MYH9, APOC3, CFH, VAMP7, ADGRL4, DSTN, NPTN, VTI1B, RASA2, VTI1A, LGALS1, STX7, TFRC, MST1, RAC1, PLSCR3, CTNNB1, VPS28, PLXDC2, LRP1, LAP3, FN1, ITGB1, COL6A3, EFHD2, CTNNA1, TSPAN2, FLOT2, TMC6, PDIA6, ITIH1, GNA13, CYFIP1, CD22, SERPINF2, HP, FLG2, DOCK2, ADARB1, PROS1, CLC, OIT3, GNG5, EHD4, HSP90AB1, SELPLG, MS4A1, RAB5C, CD3D, EMCN, SERPINA7, A2M, PSMB2, RAB8B, PGD, CPNE1, TPM3, ATP6V0D1, AIDA, MPIG6B, APOA5, GABARAPL2, APOC4, PKM, LRG1, TGFBI, KRT9, PPIA, MME, CDH13, IDH1, CAP1, AZGP1, CASP14, ARPC3, PTPRE, ELMO1, QSOX1, BMP1, CCT4, CDH5, C16orf54, RPL15, YWHAE, HLA-DRA, EIF4A1, CAPZA1, MARCHF8, RAB6B, ITGA2, PLSCR1, FAM234A, PSME2, ITGB7, ACHE, SLC1A4, CLIC1, PEBP1, HACD4, PI16, SLC43A3, NAP1L1, KCTD12, GNA11, ALDOA, C4BPA, CNDP2, ARPC5L, FCGR3A, TCP1, CFHR5, CA4, MGP, PLPP3, CLCN3, PPP1R16B, TBC1D10A, PLXND1, PTPRC, C8B, CPB2, ACTN1, ANO6, SERPINB1, C3, F12, SLC40A1, PLEK, RHEB, SLC7A1, CSK, SERPINB6, IFITM2, TLN1, AP2B1, ADH5, LCP1, RPL6, PRSS3, SLK, AHSG, CLIC4, STK10, NRP1, ANXA1, ARF5, GPLD1, HPX, PSMA6, PACSIN2, ITIH3, CYBRD1, RGS19, CLDN5, FAS, SERPINC1, GALE, TALDO1, ITGAM, ATP1B1, PI4K2B, MGLL, FERMT3, ARRDC1, DIAPH1, KPNB1, STK24, LGALS3BP, STXBP2, ICAM2, SCARB1, MFGE8, LUM, IST1, S100A9, GNAZ, PRKACA, PTPA, ANXA4, NAPA, HLA-A, HEG1, STIM1, TGFB1, ITGA2B, LPA, GPI, ADAM10, CD101, S100A8, CCT6A, RAB22A, PON1, ABCC4, C5, CALCRL, ZDHHC20, PROCR, APOA2, C4BPB, CD47, ANGPTL6, CALML5, PSMA7, ITGA3, ILK, WASF2, RAB2A, TMSB4X, ALDH9A1, PLVAP, CPNE3, CD46, C5AR1, CLTC, PCBP2, CAT, GNB2, ITGB3, NME2, HSP90B1, CRKL, ARPC4, FETUB, TRIM22, PRKAR2A, FCN2, ST13, HBB, GSN, AK1, MMP9, MAPK1, SLC11A2, PLXNB2, GNAI2, PLS3, DCD, CXCR1, HABP2, CYSTM1, DSG1, ARPC1B, F13B, SYK, PGLYRP2
